Paper: PMC9133315
Gene lists read by software from the paper's tables and supplementary files (Rummagene). Names were converted to human gene symbols, whatever the organism studied; row order is not kept.

Column: 12369_2022_Article_882.nxml--Participant
Caption: Twelve children (see Table **1**)  Details of participants (students)C1C2C3C4C5C6C7C8C9C10C11C12
Genes (8): C2, C7, C4A, C6, C12orf57, C9, C5, C3
